Source: Rummagene, which extracts columns of genes from supplementary tables. Genes are given as human symbols even where the study used another organism, and not in the table's order.

Genes (426): ABCA1, ABCB1, ABCC12, ABI3BP, ABLIM2, ACHE, ADGRG6, ADPRHL1, AFDN, AGO4, ALG9, ALOX5, ANKRD24, ANKRD34C, ANKRD37, ANO2, AP1S3, AP5S1, APCS, ARHGAP20, ARHGAP26, ARHGEF12, ARL10, ARNT, ASB14, ATAD3B, ATM, ATP2A1, ATP2A3, ATP2B3, ATP5PO, ATP6V1C2, ATP6V1G2, AVIL, AVL9, AVPR1A, AVPR2, AZI2, BBS7, BICC1, BLTP1, BTN2A2, C10orf90, C11orf21, C19orf25, C3orf49, C6orf118, CACNB2, CACNG5, CADM4, CALML6, CAPN15, CARD10, CASD1, CC2D2B, CCDC177, CCDC33, CCDC40, CCDC69, CCDC88C, CD2AP, CD5L, CD9, CDC14B, CDC42, CDC42BPA, CDK13, CDK19, CDKN1A, CDKN1C, CELF4, CFAP43, CFAP65, CHML, CHRNA4, CHRNB3, CHST12, CHST5, CIB3, CIPC, CISD3, CLCA1, CLP1, CMPK1, CNTN2, CNTNAP4, COL6A1, COPE, COPS7B, COX11, CPEB4, CPM, CRYBG2, CSPP1, CST11, CYP19A1, CYP2D6, CYP3A7, DCBLD2, DCHS2, DDX52, DDX54, DEDD2, DEFB129, DEPDC4, DLC1, DNAAF11, DNAH1, DNAH6, DNPH1, DRAM1, DRICH1, DRP2, DTWD1, DUOX1, EFCAB13, EFR3B, EHF, EIF4B, ENPP3, ENTHD1, ERBB2, ERICH3, ETFBKMT, EXOSC3, F11, FAM20C, FBLN1, FBXL17, FCRL2, FEM1A, FGD2, FGF14, FGF17, FKBP15, FLT1, FOXN3, FOXP2, FRAS1, FRZB, FUT9, GABRG1, GAREM2, GATD1, GFER, GFRA1, GGT1, GJD3, GLIPR1L1, GOT1L1, GPR135, GPR20, GPR55, GPRC5C, GRAPL, GRIA1, GRIA4, GRK4, GRM4, GRM6, GSTT1, GTF2H5, GUCA1B, GUCA2B, HAAO, HAO2, HAP1, HCN2, HCN3, HEATR5B, HECTD1, HECTD4, HHLA2, HSD11B1L, HSD3B1, IDS, IDUA, IGSF22, IKZF1, IL11RA, IL17RC, IL5RA, INSM2, IQCC, IRGQ, ISYNA1, ITPR1, KCNC4, KCNH3, KCNH7, KCTD1, KCTD5, KDM4C, KHDRBS2, KHK, KIR2DL1, KLHDC1, KLHL3, KMT2A, KRTAP5-9, KY, LCE1E, LCTL, LEAP2, LEFTY2, LEPR, LILRA4, LLGL2, LOC100129098, LRRC27, LRRC8B, LRTM3, LYRM7, LZTS1, M1AP, MACROD2, MAGEB3, MAN1A2, MAP1LC3C, MAPK8IP2, MATR3, MBLAC2, MC3R, MDH1B, MDM2, MDM4, MESP1, MEX3C, MFSD6L, MFSD8, MICU2, MIER3, MLX, MOCS1, MPC1, MRGPRX2, MRM1, MRPS18C, MRPS25, MT-CO3, MUCL3, MUSK, MYO1H, MZF1, N4BP2L1, N4BP2L2, NAALAD2, NAB1, NADK2, NBEA, NDUFB1, NEK6, NETO1, NFATC2, NKAIN4, NKAPD1, NLGN4X, NLN, NLRP13, NR4A2, NR5A2, NSL1, NT5C1A, NTRK1, NXPH2, OCM2, ODAD1, ONECUT2, OPRL1, OR2B6, OR4D1, OR51E1, PABPC5, PADI4, PAGE4, PAPPA2, PARP11, PCDHB1, PCLO, PDE12, PDGFB, PGAP2, PHF21B, PHYKPL, PIGV, PIK3IP1, PIWIL2, PKHD1, PLA2R1, PLAA, PLAC8L1, PLD5, PLEKHA8, PLXNC1, POLG, PON1, PPP1R2, PPP2R2B, PRCD, PRLR, PRMT2IP, PSMA3, PSMC3IP, PTPN4, PTRH1, PTTG2, QTGAL, RAB3C, RALGPS1, RASL11B, RBP5, RERE, RFX4, RHOT1, RNASET2, RNF17, RP1, RPA4, RPAP2, RRBP1, RSPH14, RTEL1, RUNX1T1, SDHD, SEC14L1, SFRP5, SFT2D3, SH2D3C, SHANK2, SHC3, SHISA6, SHROOM1, SIRAL1, SLC15A1, SLC25A30, SLC25A31, SLC2A8, SLC30A5, SLC35H1, SLC4A4, SLC52A3, SMIM12, SMU1, SNAPC3, SORBS1, SOX17, SPACA3, SPAG11A, SPAG17, SPAG6, SPATA31E1, SPCS2, SPINT3, SPIRE2, SPN, SST, SSUH2, STRA6, SVEP1, SYT11, SYT5, TAP2, TBX1, TBX20, TBX5, TCFL5, THPO, TMEM127, TMEM161B, TMEM213, TMEM252, TMEM31, TMEM67, TNFSF11, TPCN1, TPD52L3, TPPP, TRAF1, TRIP11, TRMT10B, TRPM6, TRPV1, TSPAN3, TTC6, TTLL1, TTLL10, TXNL1, UBE2D1, UBQLN3, UNC13D, UNK, VPREB3, VRTN, VSX1, VXN, WDR59, WNK4, WNT6, WRNIP1, WT1, WWOX, XKR4, XPNPEP2, YAF2, ZBTB35, ZDHHC18, ZFAT, ZFP37, ZIC4, ZNF24, ZNF248, ZNF292, ZNF415, ZNF441, ZNF550, ZNF578, ZNF587, ZNF589, ZNF621, ZNF709, ZNF738, ZNF770, ZNF780A, ZNF780B, ZNF787, ZNF814
Column: 1479-5876-11-198-S4.xlsx-Top_genes_DOWN_engrafting-Unnamed_2
Caption: that were well differentiated engrafted. Of the 13 N0 tumors, 1 engrafted (8%), while **4**  Additional file 4Heterotransplants that grew in mice vs. those that did not. Heterotransplants that grew in mice/those that did not  Click here for file

Genes (449): AAR2, ABCA1, ABCA10, ABCB1, ABCC12, ABLIM2, ACHE, ADAMTS10, ADGRG6, ADK, ADPRHL1, AFDN, AGO4, ALMS1, ALOX5, ANAPC10, ANKRD37, ANO2, AP1S3, APCS, ARHGAP12, ARHGAP20, ARHGAP26, ARHGEF12, ARL10, ARL17A, ASB14, ATM, ATP2A1, ATP2A3, ATP2B3, ATP5PO, ATP6V1C2, ATP6V1G2, ATP8A1, AUTS2, AVIL, AVL9, AVPR1A, AVPR2, BABAM2, BBS7, BICC1, BLTP1, BORA, BRAP, BRPF3, BTN2A2, C19orf25, CACNB2, CACNG5, CADM3, CALML6, CAPN15, CARD10, CASD1, CBLB, CCDC33, CD5L, CD9, CDC14B, CDC42, CDC42BPA, CDH4, CDK13, CDK19, CDKN1A, CDKN1C, CELF2, CERT1, CFAP65, CHML, CHRNA4, CHRNB3, CHST12, CHST5, CIB3, CIZ1, CLCA1, CMPK1, CNTN2, CNTN4, CNTNAP4, COL6A1, COPE, COPS7B, CPEB4, CPM, CST11, CTBP2, CXCR5, CYGB, CYP19A1, CYP2D6, CYP2R1, CYP2U1, CYP3A7, DAD1, DAPP1, DCBLD2, DCHS2, DDC, DDX52, DDX54, DDX56, DEDD2, DEFB129, DEPDC4, DGKQ, DHX57, DLC1, DNAAF11, DNAH1, DNPH1, DPYSL5, DROSHA, DRP2, DUOX1, DYNC1H1, EFCAB13, EHF, ENPP3, EPAS1, EPHA5, ERBB2, ESAM, EXOSC3, EZR, F11, FBLN1, FBXL17, FCRL2, FEM1A, FGD2, FGF17, FKBP15, FLT1, FOXN3, FOXO1, FOXP2, FRAS1, FRZB, FUT9, GABRG1, GDPD5, GFER, GFRA1, GGT1, GJD3, GLIPR1L1, GNB5, GNE, GOT1L1, GPC1, GPC5, GPN2, GPR135, GPR20, GPR55, GPRC5C, GRIA1, GRIA4, GRK4, GRM4, GRM6, GRM7, GSTT1, GUCA1B, GUCA2B, HAAO, HAO2, HAP1, HCN2, HCN3, HECTD1, HHLA2, HNRNPH3, HNRNPLL, HSD11B1L, HSD3B1, IDS, IDUA, IKZF1, IL11RA, IL17RC, IL5RA, INSM2, IPPK, IRF2, ISYNA1, ITPR1, KCNC4, KCNH3, KCNH7, KCTD1, KCTD5, KDM4C, KHDRBS2, KHK, KIR3DL1, KLF12, KLHL26, KLHL3, KMT2A, KRTAP5-9, LCE1E, LCTL, LDB2, LDLRAD4, LEAP2, LEFTY2, LILRA4, LLGL2, LRRC27, LRRC8B, MAGI1, MAN1A2, MAP1LC3C, MAPK14, MAPK8IP2, MARK1, MC3R, MDH1B, MDM2, MDM4, MED13L, MED14, MESP1, MEX3C, MFSD8, MICU2, MIER3, MLX, MMD2, MMS19, MOCS1, MRGPRX2, MRM1, MRPS18C, MRPS25, MTM1, MUSK, MYH15, MYO1H, MYO5B, MZF1, N4BP2L2, NAAA, NAALAD2, NAB1, NBEA, NDST2, NDUFB1, NEK6, NETO1, NFATC2, NKAIN4, NLGN4X, NLRP13, NOP14, NR3C2, NR4A2, NR5A2, NRG1, NSL1, NT5C1A, NTRK1, NXPH2, OCM2, OPRL1, OR2B6, OR4D1, OR51E1, PABPC5, PADI4, PAGE4, PAPPA2, PARP11, PAXBP1, PBRM1, PCDH9, PCDHB1, PCGF2, PCLO, PDGFB, PDZRN3, PHACTR1, PHF21B, PHYKPL, PIGV, PIWIL2, PKHD1, PLA2R1, PLD5, PLPP3, PLXNC1, POLG, PON1, PPP1R16B, PPP2R2B, PPP3CC, PRLR, PSMA3, PSMC3IP, PTRH1, PTTG2, QTGAL, RALGPS1, RANBP9, RASL11B, RBFOX1, RBMS1, RBP5, RERE, RFX3, RFX4, RHOQ, RHOT1, RIMS3, RNASET2, RNF17, RNF187, RNF38, RP1, RPA4, RPAP2, RPL19, RRBP1, RSPH14, RTEL1, RUNX1T1, SDHD, SEC11C, SEC14L1, SFRP5, SFT2D3, SH2D3C, SHANK2, SHROOM1, SLC14A2, SLC15A1, SLC18B1, SLC25A30, SLC25A31, SLC25A32, SLC2A8, SLC30A5, SLC39A14, SLC41A2, SLC4A4, SLC52A3, SLC5A11, SLC8A1, SMU1, SNAPC3, SNRPN, SNTG1, SNX9, SORBS1, SOSTDC1, SOX17, SPACA3, SPAG17, SPAG6, SPATA31E1, SPATA6, SPINK13, SPIRE2, SPN, SST, STS, SVEP1, SYT11, SYT5, TAC4, TAGLN2, TAP2, TBC1D14, TBC1D5, TBX1, TBX20, TBX5, TBXAS1, TCFL5, TDP1, THOC1, THPO, TMEM127, TMEM161B, TMEM252, TMEM31, TMEM67, TNFSF11, TPCN1, TPD52L3, TPM3, TRAF1, TRAM2, TRIP11, TRMT10B, TRPM6, TRPV1, TSPAN18, TTC6, TTLL1, TTLL10, TTLL5, TTN, UBE2D1, UBQLN3, ULK4, UNC13D, UNK, USP54, VPREB3, VPS26A, VRTN, VSX1, WARS2, WNK4, WNT6, WRNIP1, WT1, WWOX, XKR4, XPNPEP2, YAF2, YPEL4, ZBTB10, ZBTB35, ZDHHC18, ZFP37, ZIC4, ZNF24, ZNF248, ZNF292, ZNF415, ZNF441, ZNF519, ZNF550, ZNF587, ZNF589, ZNF596, ZNF621, ZNF709, ZNF75D, ZNF770, ZNF780A, ZNF787
Column: 1479-5876-11-198-S4.xlsx-GO_Terms_with_Genes-Gene_Symbol

Genes (102): ANKRD17, ASTN2, ATL3, BANF1, BRD4, CAPNS1, CCND1, CDH15, CHD8, COPE, CTTN, CX3CL1, DCAF6, DERA, DNPEP, DPP3, DRD3, DRG2, DTNA, EIF1AD, EPHA4, ERP27, ESYT2, EXOC3L4, FADD, FGGY, FKBP2, FSCB, GINS2, GNA11, GNAS, IL17F, KAT5, KCNAB1, KDM5A, KLF16, KMT5B, KPNA1, LMNB2, LSR, LYLDT1, MKI67, MLF2, MUS81, NCAM1, NCAPD2, NDUFS8, NF2, NRP2, NUCKS1, NUMA1, PALB2, PCDHB12, PDE4A, PDGFRA, PITPNM1, PKMYT1, PLPPR5, POLN, PPAT, PPFIA1, PPP1CA, PPP1R14B, PPP2R1A, PRKAB2, PRRC2C, PSME3IP1, PTBP1, RAB1B, RAD23A, RBM42, RELA, RIMS2, RNF126, RNF43, RNF7, RSPRY1, RTL8A, SCAF8, SF3B2, SHC4, SPAG7, SRCAP, SRRM1, STRADA, SUMO3, TAF6L, TK1, TLK2, TMEM11, TMEM143, TMEM179B, TRAPPC1, TUBB, UBXN1, UBXN6, USF2, WDR54, YIF1A, ZBTB17, ZNF71, ZNRD2
Column: 1479-5876-11-198-S3.xlsx-Top_genes_up_engrafting_tumors-Unnamed_2
Caption: clinical outcome (recurrence) or T stage (Table 1). Of the 8 poorly differentiated tumors, **3**  Additional file 3Heterotransplants that grew in mice vs. those that did not. Heterotransplants that grew in mice/those that did not  Click here for file

Genes (94): ANKRD17, ASTN2, ATL3, BANF1, BRD4, CAPNS1, CCND1, CDH15, CHD8, COPE, CTTN, CX3CL1, DCAF6, DERA, DNPEP, DPP3, DRD3, DRG2, DTNA, EIF1AD, EPHA4, EPS15L1, ERP27, ESYT2, FADD, FGGY, FKBP2, GINS2, GNA11, GNAS, IL17F, KAT5, KCNAB1, KLF16, KMT5B, KPNA1, LMNB2, LSR, MKI67, MLF2, MUS81, NCAM1, NCAPD2, NDUFS8, NF2, NRP2, NUCKS1, NUMA1, PALB2, PCDHB12, PDE4A, PITPNM1, PKMYT1, POLN, PPAT, PPFIA1, PPP1CA, PPP1R14B, PPP2R1A, PRKAB2, PSME3IP1, PTBP1, RAB1B, RAD23A, RBM42, RELA, RIMS2, RNF126, RNF43, RNF7, RSPRY1, SCAF8, SF3B2, SHC4, SPAG7, SRCAP, SRRM1, STRADA, SUMO3, TAF6L, TK1, TLK2, TMEM11, TMEM143, TRAPPC1, TUBB, UBXN1, UBXN6, USF2, YIF1A, ZBTB17, ZNF362, ZNF71, ZNRD2
Column: 1479-5876-11-198-S3.xlsx-GO_Terms_with_Genes-Gene_Symbol

Genes (158): ACO2, ADAM21, ADAMTSL1, ADRA1A, ANKRD42, ANKRD9, APOC2, APOE, ASIC3, ATP2B2, ATP6V0D2, ATXN7L1, ATXN7L2, ATXN7L3B, AXIN2, BCAN, BEND4, BEND5, BMP1, BMP7, C10orf53, CALM3, CAPN6, CCND3, CELF2, CELF4, CFAP221, CFAP74, CFTR, CHCT1, CIB3, CNOT6L, COL4A3, CORO1A, COX6A1, CP, CYP2B6, DNAH1, DNAH11, DPEP3, DRP2, DYRK1A, EIF3F, ELAVL3, ERICH1, EWSR1, FCRL5, FREM1, FSD1, GABRA2, GABRB2, GABRG2, GAD2, GAL3ST3, GALNT17, GALR3, GIGYF1, GNAS, GNG2, GPIHBP1, GRIA3, GRK5, H2AC13, H2AC14, H3C3, HBE1, HES2, IFNA17, IGF1, IHH, IHO1, INPP4A, IQCF2, ISYNA1, JAK3, KANK2, KCNA3, KCNG2, KCNH2, KCNIP2, KCNK12, KCNK15, KDM3A, KIF25, KIR2DS1, LHCGR, MAGEB4, MAP2K5, MAP3K3, MAP4K1, MIDN, MINDY3, MMP14, MPO, MS4A8, MYOZ3, N4BP2L1, NFIX, NOP16, NOTCH1, NRG2, NRROS, OLFM3, OR1C1, PDCL2, PIANP, PIEZO2, PIRT, PLB1, PLCXD2, PMEL, PNKD, POU2F1, PPARGC1B, PPP1R3B, PSPN, RAP1GAP, RBM17, REN, RFC1, RNASE1, RNF5, RREB1, SCP2D1, SEMA6D, SHANK2, SLC13A3, SLC16A8, SLC25A53, SLITRK1, SNRPN, SOWAHA, SPI1, SUFU, SV2B, SYCP3, SYT15, TACC2, TBX1, TIMM13, TMCC1, TMPRSS5, TNIK, TRHR, TTC39A, U2AF1, UNC5C, USP36, VPS45, VSTM4, WWC2, ZBTB40, ZEB2, ZNF425, ZNF703, ZNF90, ZPBP2, ZSCAN18
Column: 1479-5876-11-198-S8.xlsx-Top_genes_up_PDX-Unnamed_2
Caption: there were 936 distinct probes (Figure 5C). For genes with known functions, Additional files **8**  Additional file 8Heterotransplant in mice as a group vs. original tumors in humans. Heterotransplant in mice as a group/original tumors in humans  Click here for file

Genes (152): ADAM21, ADAMTSL1, ADD2, ADRA1A, APOA1, APOC2, ASIC3, ATAD1, ATP2B2, ATP6V0D2, AXIN2, BABAM2, BCAN, BMP1, BMP7, CAPN6, CCND3, CELF2, CELF4, CFTR, CIB3, CLYBL, CNOT6L, COL4A3, CORO1A, COX5A, COX6A1, CP, DAB1, DLC1, DNAH1, DNAH11, DPEP3, DRP2, DYRK1A, EBF4, ELAVL3, EPN1, EWSR1, FCRL5, FGGY, FLNB, FREM1, FSD1, GABRG2, GAD2, GAL3ST3, GALNT17, GALR3, GNAS, GNG2, GRIA3, GRK5, HBE1, HES2, HOXA9, IFNA17, IGF1, IHH, IKZF2, INPP4A, INPP5A, ISYNA1, ITPKB, JAK3, KCNA3, KCNG2, KCNH2, KCNIP2, KCNK12, KCNK15, KDM3A, KIF1B, KIF25, KIR2DS1, LGALS1, LHCGR, LSAMP, MAD1L1, MAML3, MAP2K5, MAP4K1, MIDN, MINDY3, MMP14, MPO, MS4A8, MYOZ3, NFIX, NHLRC2, NOP16, NOTCH1, NRG2, NRROS, NRXN2, NTNG1, OLFM3, OR1C1, PACS1, PIEZO2, PKN2, PLCXD2, PMEL, PNKD, PPARGC1B, PRDM2, PSPN, RAP1A, RAP1GAP, RBM17, REN, RFC1, RNASE1, RNF5, RPS6KA3, RREB1, SCP2D1, SDK1, SEMA6D, SHANK2, SLC13A3, SLC16A8, SLC25A53, SLITRK1, SNRPN, SPI1, SUFU, SV2B, SYCP3, SYT15, TACC2, TBX1, TIMM13, TMCC1, TMPRSS5, TNIK, TOMM40, TRHR, TTC39A, U2AF1, UBASH3B, UNC5C, USP36, VPS45, VSTM4, ZBTB40, ZNF362, ZNF425, ZNF479, ZNF90, ZPBP2, ZSCAN18
Column: 1479-5876-11-198-S8.xlsx-GO_Terms_with_Genes-Gene_Symbol

Genes (546): A2M, ABCE1, ACSL4, ACTN1, ACTR2, ADGRL4, ADK, AGPS, AHR, AIDA, AIRIM, AK3, ALDOA, ALG13, ANKIB1, ANKRD9, ANO6, ANP32A, ANXA4, ANXA5, API5, APLP2, APOBEC3A, AQP3, ARHGAP18, ARHGDIB, ARL5A, ARL6IP6, ARLN, ASAH1, ASCC3, ASPH, ASPN, ATAD2, ATF1, ATL3, ATMIN, ATP5MF, ATP5MJ, ATP6AP2, ATP6V0E1, AZI2, B3GALNT2, B3GNT2, BAG5, BAZ1A, BCAP29, BCAP31, BKGD, BLZF1, BNIP2, BNIP3, BTBD1, BUB3, C11orf58, C11orf96, C16orf54, C19orf33, C1D, C1QC, C1S, C21orf91, C5AR1, CA2, CALCRL, CALHM6, CALM1, CASP1, CAV2, CBR1, CBX3, CCDC186, CCL18, CCL2, CCL4, CCL5, CCN1, CCN2, CCT2, CCT6A, CD14, CD164, CD2AP, CD52, CD55, CD58, CD59, CD69, CD74, CDC42, CDC50A, CDH1, CDKN2B, CEP57, CETN2, CHAC2, CHI3L1, CHMP2B, CHMP5, CHORDC1, CISD2, CLDN12, CLEC7A, CLIC2, CLIC4, CLIP1, CLU, CMPK1, COL11A1, COL15A1, COL1A1, COL1A2, COL3A1, COL4A1, COL6A3, COMMD10, COMMD8, COX11, COX7B, CREG1, CREM, CRK, CRY1, CSGALNACT2, CTSC, CTSS, CUL4A, CXCL11, CXCL13, DARS1, DCK, DCN, DCPH1, DCTN4, DDX18, DDX60, DEGS1, DEK, DENR, DERL1, DIMT1, DLAT, DMAC1, DMXL1, DNAJB14, DNAJB6, DNAJB9, DNAJC10, DNM1L, DSG3, DSTN, EBAG9, ECHDC1, ECT2, EDEM3, EDNRA, EEF2, EFR3A, EID1, EIF1AX, EIF4H, EIF5B, ELK4, ELOVL4, EPAS1, EPB41L3, EPS15, ERAP2, ERBB3, ESYT2, ETS2, EXOC5, F2R, F2RL1, F2RL2, FAHD1, FAM162A, FAM241A, FAR1, FBXL5, FBXO5, FBXW2, FDX1, FGL2, FN1, FOS, FOXN3, FRMD6, GAS1, GASK1B, GBP1, GBP3, GCLM, GDI2, GFM1, GHITM, GIMAP1, GIMAP6, GIMAP7, GJB2, GLO1, GLT8D1, GNA13, GNB4, GNG2, GORAB, GPM6B, GPNMB, GPR183, GREM1, GRN, GSKIP, GTF2A1, GUK1, H1-10, H2BC12, HIGD1A, HLA-DPA1, HLA-DPB1, HLA-DQB1, HLA-DRA, HLA-E, HMGN1, HNMT, HSP90AA1, HSPA13, HSPB1, HTATIP2, HYCC1, HYCC2, IARS2, IFI16, IFI27, IFI44L, IFI6, IFIT1, IFIT2, IFIT3, IFITM3, IFNGR1, IFT74, IGFBP7, IL18, IL1R1, IL6ST, ISCA1, ITGA6, ITGB1, ITGB8, JCHAIN, JUP, KARS1, KCTD12, KCTD20, KRT14, KRT16, KTN1, LAMP2, LAPTM4A, LARP4, LCP2, LEPR, LEPROT, LGMN, LHFPL6, LIG4, LILRB1, LILRB2, LIMS1, LIN7C, LINS1, LRP11, LRRC40, LRRFIP1, LSM5, LTAP1, LUM, LY96, LYPLA1, LYSMD3, LYZ, MAD2L1, MAF, MAFF, MAGT1, MANEA, MAP3K20, MAP7, MBD4, MCL1, MDM2, ME1, MET, MFN1, MFSD1, MICU2, MIGA1, MMP1, MMP12, MMUT, MNDA, MOB1A, MPP7, MPZL2, MRPL19, MRPL36, MRPS10, MRPS15, MRPS21, MRPS28, MRS2, MS4A4A, MSR1, MT-CO1, MTDH, MTM1, MYC, NABP1, NAP1L1, NARS1, NDUFA13, NDUFA5, NEFL, NEK7, NET1, NID1, NIP7, NIPSNAP3A, NMD3, NNMT, NOL7, NOL8, NOP58, NT5C2, NUDT19, NUP160, NUP43, NUP50, OAT, OSTM1, OTUD6B, OXR1, PAFAH1B2, PAM, PATJ, PCDH7, PCMTD1, PCNX4, PEBP1, PEX13, PFDN4, PGGT1B, PGK1, PGM2, PHACTR2, PHAX, PHLDA2, PIK3C2A, PKIB, PLA2G4A, PLAGL1, PLK2, PLSCR1, PLTP, PMAIP1, PNMA1, PNPLA8, POMP, POSTN, PPHLN1, PPIF, PPIL4, PPM1B, PPM1K, PPP1CB, PPP4R3B, PRDX2, PRELID3B, PRKAR1A, PRNP, PRRC1, PRSS23, PSAP, PTK2, PTK6, PTPN22, PTPRC, RAB18, RAB28, RAB2A, RAB4A, RACGAP1, RANBP6, RB1, RBIS, RBM3, RBM48, RECQL, REEP3, REST, RGS1, RGS13, RGS5, RHNO1, RIN2, RIOK3, RNASE6, RNF168, RNF6, RNFT1, RPA1, RPL15, RPL29, RPS25, RSAD2, RSL24D1, SAMD9, SAMHD1, SAMSN1, SARNP, SCAMP1, SCOC, SDHD, SEC23A, SEC23B, SELENOP, SEMA3C, SERINC3, SERPINA1, SERPINB1, SERPINB5, SET, SFN, SGTB, SH3YL1, SHPRH, SIKE1, SKIC3, SLAMF8, SLC15A4, SLC16A1, SLC25A24, SLC25A43, SLC25A6, SLC35F5, SLC39A6, SMAD5, SMC4, SMIM15, SNX16, SOCS3, SOD2, SOWAHC, SPAST, SPON1, SPP1, SPTLC1, SRFBP1, SRGN, SRP72, SRP9, SSB, SSR1, SSR3, ST8SIA4, STAM2, STAT1, STAU1, STK17A, STK17B, STK3, STMP1, SUCLA2, SUDS3, SULF1, TAF1D, TAF2, TANK, TAX1BP1, TBL1XR1, TCAF1, TCEA1, TCFL5, TCIM, TDP2, TFEC, TFPI, TGFBI, THUMPD1, TIMM17A, TJP2, TMED7, TMEM135, TMEM14A, TMEM14B, TMEM14C, TMEM165, TMEM230, TMEM267, TMEM64, TMEM69, TMEM87B, TMOD3, TNFSF10, TNKS2, TOP2A, TPM1, TRAPPC13, TRIM22, TRUB1, TSPAN31, TTC22, TTC3, TVP23B, TWSG1, UBA6, UBAP2, UBE2J1, UBLCP1, UBQLN1, UBXN4, UFL1, USP53, VBP1, VCAN, VGLL3, WSB2, WTAP, WWP1, WWTR1, XPOT, XRN1, YAP1, YES1, YIPF5, YWHAQ, ZCCHC7, ZFAND1, ZNF260, ZNF320, ZNF468, ZNF600, ZNF83, ZNF846, ZNF91, ZNG1A
Column: 1479-5876-11-198-S9.xlsx-Top_genes_down_PDX-Unnamed_2
Caption: (P < 0.01, fold-change >1.4) (Figure 5B). When all samples were analyzed, there were **9**  Additional file 9Heterotransplant in mice as a group vs. original tumors in humans. Heterotransplant in mice as a group/original tumors in humans  Click here for file

Genes (472): A2M, ABCE1, ACSL4, ACTN1, ACTR2, ADGRL4, ADK, AGPS, AHR, AK3, ALDOA, ANKIB1, ANO6, ANP32A, ANXA4, ANXA5, API5, APLP2, APOBEC3A, AQP3, ARHGAP18, ARHGDIB, ARL5A, ASAH1, ASCC3, ASPN, ATAD2, ATF1, ATL3, ATMIN, ATP5MF, ATP5MJ, ATP6AP2, ATP6V0E1, B3GALNT2, B3GNT2, BAG5, BAZ1A, BCAP29, BCAP31, BKGD, BLZF1, BNIP2, BNIP3, BTBD1, BUB3, C11orf58, C19orf33, C1D, C1QC, C1S, C5AR1, CA2, CALCRL, CASP1, CAV2, CBR1, CCDC186, CCL18, CCL2, CCL4, CCL5, CCN1, CCN2, CCT2, CCT6A, CD14, CD164, CD2AP, CD52, CD55, CD58, CD59, CD69, CD74, CDC42, CDC50A, CDH1, CDKN2B, CEP57, CETN2, CHI3L1, CHMP2B, CHMP5, CHORDC1, CISD2, CLDN12, CLEC7A, CLIC2, CLIC4, CLIP1, CLU, CLVS1, CMPK1, COL11A1, COL15A1, COL1A1, COL1A2, COL3A1, COL4A1, COL6A3, COX11, COX7B, CREG1, CREM, CRY1, CSNK1A1, CTSC, CTSS, CUL4A, CXCL11, CXCL13, DARS1, DCK, DCN, DCTN4, DDX18, DDX60, DEGS1, DEK, DENR, DERL1, DIMT1, DLAT, DMAC1, DMXL1, DNAJB14, DNAJB6, DNAJB9, DNAJC10, DNM1L, DSG3, DSTN, EBAG9, ECHDC1, ECT2, EDNRA, EEF2, EFR3A, EID1, EIF1AX, EIF4H, EIF5B, ELOVL4, EPAS1, EPB41L3, EPS15, ERBB3, ESYT2, ETS2, EXOC5, F2R, F2RL1, F2RL2, FAHD1, FAM162A, FAR1, FBXL5, FBXO5, FDX1, FGL2, FN1, FOS, FOXN3, FRMD6, GAS1, GASK1B, GBP1, GBP3, GCLM, GDI2, GFM1, GHITM, GIMAP1, GIMAP6, GIMAP7, GJB2, GLO1, GLT8D1, GNA13, GNG2, GORAB, GPM6B, GPNMB, GPR183, GREM1, GRN, GTF2A1, GUK1, H1-10, H2BC12, HIGD1A, HLA-DPA1, HLA-DPB1, HLA-DQB1, HLA-DRA, HLA-E, HMGN1, HNMT, HSP90AA1, HSPA13, HTATIP2, HYCC1, HYCC2, IARS2, IFI16, IFI27, IFI6, IFIT1, IFIT2, IFITM3, IFNGR1, IGFBP7, IL18, IL1R1, IL6ST, ISCA1, ITGA6, ITGB1, ITGB8, JCHAIN, JUP, KARS1, KCTD12, KCTD20, KRT14, KRT16, KTN1, LAMP2, LAPTM4A, LARP4, LCP2, LEPR, LGMN, LHFPL6, LIG4, LILRB1, LILRB2, LIMS1, LIN7C, LRP11, LRRC40, LRRFIP1, LSM5, LTAP1, LUM, LY96, LYPLA1, LYSMD3, LZIC, MAD2L1, MAF, MAFF, MANEA, MAP3K20, MAP7, MBD4, MCL1, ME1, MET, MFN1, MFSD1, MICU2, MMP1, MMP12, MMUT, MNDA, MOB1A, MPP7, MPZL2, MRPL19, MRPL36, MRPL53, MRPS10, MRPS21, MRPS28, MRS2, MS4A4A, MSR1, MTDH, MTM1, MYC, NABP1, NAP1L1, NARS1, NDUFA13, NDUFA5, NEFL, NEK7, NET1, NID1, NIP7, NNMT, NOL7, NOL8, NOP58, NT5C2, NUCKS1, NUP160, NUP43, NUP50, OAT, OSTM1, OXR1, PAFAH1B2, PAM, PATJ, PCDH7, PCMTD1, PCNX4, PEBP1, PFDN4, PGGT1B, PGK1, PGM2, PHACTR2, PHAX, PHLDA2, PIK3C2A, PKIB, PLA2G4A, PLAGL1, PLK2, PLSCR1, PMAIP1, PNMA1, PNPLA8, POMP, POSTN, PPHLN1, PPIF, PPIL4, PPM1B, PPM1K, PPP1CB, PRDX2, PRKAR1A, PRNP, PRSS23, PTK2, PTK6, PTPN22, PTPRC, RAB18, RAB28, RAB2A, RAB4A, RACGAP1, RAN, RANBP6, RB1, RBM3, RECQL, REEP3, RGS1, RGS13, RGS5, RIN2, RIOK3, RNASE6, RNF168, RNF6, RNFT1, RPA1, RPL15, RPL29, RPS25, RSAD2, SAMSN1, SCAMP1, SDHD, SEC23A, SEC23B, SELENOP, SEMA3C, SERINC3, SERPINA1, SERPINB1, SERPINB5, SET, SFN, SFPQ, SGK3, SGTB, SHPRH, SKIC3, SLAMF8, SLC15A4, SLC16A1, SLC25A24, SLC25A43, SLC25A6, SLC35F5, SLC39A6, SMAD5, SMC4, SNX16, SOCS3, SOD2, SPAST, SPON1, SPP1, SPTLC1, SRP72, SRP9, SSB, SSR1, SSR3, ST8SIA4, STAM2, STAT1, STAU1, STK17A, STK3, SUCLA2, SUDS3, SULF1, TAF2, TANK, TBL1XR1, TCEA1, TCFL5, TDP2, TFEC, TFPI, TGFBI, TIMM17A, TJP2, TMED7, TMEM135, TMEM14A, TMEM14C, TMEM165, TMEM230, TMEM69, TMEM87B, TMOD3, TNFSF10, TNKS2, TOP2A, TPM1, TRIM22, TRUB1, TSPAN31, TTC3, TVP23B, UBA6, UBE2J1, UBLCP1, UBQLN1, USP53, VBP1, VCAN, VGLL3, WSB2, WTAP, WWP1, WWTR1, XPOT, XRN1, YAP1, YES1, YIPF5, YWHAQ, ZCCHC7, ZFAND1, ZNF260, ZNF320, ZNF468, ZNF600, ZNF83, ZNF846
Column: 1479-5876-11-198-S9.xlsx-GO_Terms_with_Genes-Gene_Symbol

Paper: PMC3844397
